Paper: PMC5319727
Gene lists read by software from the paper's tables and supplementary files (Rummagene). Names were converted to human gene symbols, whatever the organism studied; row order is not kept.

Column: v1.xml-Table_2-Gene
Genes (5): CUBN, CYP2R1, GC, LRP2, VDR
